Gene lists read by software from the paper's tables and supplementary files (Rummagene). Names were converted to human gene symbols, whatever the organism studied; row order is not kept.

Genes (1427): GART CABP1 CXCL8 TENT5C FXYD3 LY6G6C MELTF PDCD5 ALAS2 OBP2A PGPEP1 EP400 TRAPPC6A TSPOAP1 SMIM29 TRIM26 APOC1 FAM107A ELK1 TBXAS1 SULF1 GNB1 CCDC125 OTOA RHOBTB1 CORT CSTF3 MARCHF10 PAK1IP1 CCAR2 PSMA7 EEF1D KRT86 GPR37L1 DRC7 OR6K6 KLC4 RNF24 APOL3 CC2D1A RNF217 CETN2 MATK EPN2 PRRG2 ANKRD24 GTF3C5 GUCY1A1 SIX3 EDIL3 SNAI3 NELFCD RLBP1 VNN2 PPP6R2 UROD CHGA SNRPB CCT2 CYSTM1 ELP2 TMEM165 SHMT2 CTHRC1 ESRRA POR KIF1B ITGB1 SUCLG2 SLC29A2 UTP18 PITPNM2 USP22 SYNGR1 FBXL13 USP2 DCHS2 SNRPG DAXX NFAM1 ZNF341 MKLN1 ECEL1 IRX4 TFAP2A SLC25A4 KRTAP10-10 SDR9C7 SYN2 AMDHD2 GOLGA8A SLC35G5 KLHDC8B FAP ALPK3 DDX25 TGFBI CKS2 CXCL10 ADRM1 COL4A6 DHX57 RNASE1 TRIM3 OR2Y1 TAF2 VWA7 ZMAT1 TFF1 ZNF273 PSIP1 DPF1 AIDA ANXA2 PCBP3 RARRES1 TOP2A OR10Z1 SEMA4G SPTSSB LRP5 SHANK1 BTBD9 SLC25A32 PDGFRB DGKZ PCDHGA1 CXCL17 TUBA1C ALDOA COBL HERPUD1 FAF1 KLF4 ALDH1L1 DBF4B ATP1A3 ARHGEF9 GRM4 METTL15 ANAPC15 SIRT6 HSPE1 JOSD2 SOX14 NT5DC2 PNPLA7 CDK18 TREM2 HRAS SERPINB5 CLCN6 ATP6V0C URM1 MRPL52 CDC20 PLEKHB1 GPX3 MAGEC1 DGKD CEP55 PTPRS PROCR MTMR11 ZNF157 RGMB FZD9 TMEM171 NECTIN1 NABP1 TMEM38A PPIL3 EPCAM REG1A RIMS1 WDR72 SLC2A9 FCGR3B PI4KB TUT7 IFITM3 GLA CLRN3 DUSP15 NPHP1 DNAJB13 KIAA0513 PDILT COL7A1 SCLY PRSS48 ALOX15B SMG6 IGFBP3 DDRGK1 SSBP4 COL1A1 TJAP1 CETP IL15 NCOA4 TBPL1 STUM SLC8A1 SLC34A1 ANKRD52 GM2A SIRPA TXNDC5 ATG16L2 AGXT SPACA5 RHPN1 CYP3A5 TULP1 HECTD3 ZKSCAN7 DLGAP3 NDUFS7 MYL7 KCNE2 PQBP1 MTURN DLG4 EDF1 MAGEC3 FKBP2 TFF2 ZNRF4 THPO CNPPD1 TMEM167A GGCT FAM43A KCNH3 HSPH1 PSMB3 AP5Z1 KDM5C ALDH3A1 CDK11B PRSS27 SLX9 S1PR3 ELF5 SRCIN1 ACE CHRNB2 ZNF592 ESRRG ADH1B NOS2 EIF5AL1 TMPRSS6 PLPP2 VPS11 UBR4 CCNYL1 IGFBP4 COL4A1 TNFRSF8 KCNF1 SNRNP35 CRABP1 ECE1 RPP25 MFAP2 CNN1 AGPAT1 KIF1A FCGR2A CNN2 MTFR1L AQP10 CYP2C18 TOE1 RTBDN AP5S1 KRT7 RPE METAP2 ABHD6 CNIH4 RAD21 P2RX2 ZNF710 TK2 SYNE2 GANC NCAM1 NTN4 RAB3IL1 MUL1 ANXA7 DGKA FBP2 NFKBIE TRPT1 CD300C EDDM3B CCL15 GDA TLE5 CLCF1 LGALS9 SYT8 GAS7 CYP2B6 C3orf18 CRIP2 CD79B SLC39A1 APOBEC3B GHRL GAD1 HSPB7 SF3B6 LSR ZNF384 STAB1 PSMB2 SIRPB1 TOMM34 IGSF8 ARL16 KLC1 TPGS1 CCNJ PRPF3 G3BP1 PIGS NAV1 BCAP31 CA2 PPIA BRD8 CNTNAP4 IRAG1 ATP13A1 APOC4 UBE2N SIGLEC5 CTRB1 H2BC14 TRIM50 DIP2A PPM1K OSGIN1 EYA2 CD99L2 SCGB3A2 DACH2 OR6N1 OXCT1 PLSCR2 GABARAPL1 NPBWR2 RMDN1 MAPK8IP1 FKBP10 RXRG NIPAL3 MTCH2 PPFIA3 GAL3ST3 SGK1 SNRPD2 SDS ERH NAPSA ECT2 GPT2 USP20 SMAP1 SLC25A23 PGM2 CSH1 CCT5 KRTAP10-1 XPR1 SH3GLB2 PPA1 SLC1A5 AFMID FBXO36 NOSTRIN TRMT61A ITGA9 SLC37A4 ANKZF1 MRPL37 CA7 YIPF2 NIPSNAP3B ATOH8 ATRAID HDGF MARVELD3 ITGA2B SFPQ STK3 MLPH PLLP GAS2L1 CEACAM3 GHSR SP140 AAAS CPA1 EPYC GGT5 CCDC60 CLDN6 FPGS HCAR1 SGCA CREG1 FANCE COL25A1 RCN3 ARHGAP33 GREB1 SGSM3 BRIX1 HMGCS1 FXR2 EPSTI1 PLA2G7 PCIF1 TONSL HCN2 SPAG4 DMAP1 TXNDC11 AMT S100A10 CTIF CYB5D2 PLS3 ALDH6A1 ANO7 DDR1 HSBP1 ME1 ATP6V0D1 ATP4B KATNB1 FOXH1 ELP5 CRYBB2 CENPW DIPK2B URGCP DUSP7 APOBEC3F SNURF CDH11 CSE1L CCL14 BHLHE40 OGFOD2 RCN1 GGT1 ZNF655 THOC6 PSMD11 XYLT2 VPS9D1 RBPJL ABHD11 MOV10L1 SAXO1 TAOK2 ZDHHC18 LYNX1 RBPJ FBXO44 SPAG16 TUT1 PCDHA3 CNIH2 ACBD4 TSPAN32 OVGP1 CALCOCO1 GTPBP4 ELAPOR1 BGN SNX2 HOXB7 ZNF445 POLR2A LCN12 MAMDC4 ABCB9 BPIFA1 STAU1 OR2V2 NAMPT TNFRSF10B AKR1B10 PMF1 NR2C2AP CCL3 TCEA3 CD44 CARMIL2 PTGER2 SST KAT2B TMUB1 ASAP3 PAK3 KPNA2 HENMT1 UBE2NL LRP1 GTF2F2 SLC25A26 SNRPA1 HP TTN PSCA TIMP1 HOXA10 CEP164 MAL SNX29 EXOSC5 USP50 NCF1 TLX2 WDFY3 OR10S1 PDE8B DCAF13 LIPF USH1C HTR3E PSMA5 COL8A1 FAXDC2 VSIG1 PTGES3 COQ6 BCAR1 MT-ND5 MPC1 CKS1B FBXW4 HCN4 TAF1C FBH1 GPD1L TRERF1 CD9 CRX ZNF385A GPR3 TCEAL3 HPCAL1 ITPKA PHF13 LDHA WFDC2 MCM6 SLC26A9 TYMS SEMA3F SEC14L1 ELP3 NEDD4L CAPN10 KLF15 PGC HSFX1 SPMIP8 SNRPC MYO1B GCNT2 TBC1D14 RUVBL1 ERBIN HNRNPK SMYD3 CDCA2 HDC OR2AT4 NR3C2 TPP1 GSN DCAKD LUM PDCD6 DHODH HIGD2A FBLN1 ARMC6 RAN SNX24 NUP85 PLK1 NT5C1B ZFP41 PRLR PARVB KIAA1614 CYP2D6 CATSPERG PLSCR1 HBA1 CYGB NECTIN2 IGDCC3 EZH2 CAMK1G SPARC OR6C74 APTX ERF LHX3 RNF183 PLA2G6 CDKN2C NDUFA9 RAPSN RECQL CLDN3 SLC4A2 ZFTRAF1 CEBPB MALRD1 CXCL1 VRK2 LIPM CUEDC2 SLC5A5 ITPRIP MORF4L2 FAM241B DLGAP5 SNORC HIF1AN RASGRP4 HGS B3GNT4 MAPK11 ANXA5 C8orf74 SIDT2 ARTN KIAA0319L KRT85 MRPL3 NPBWR1 GCKR SFXN5 KRT16 PTTG1 SPTLC1 MAFB PGF RTN4RL2 PLCXD1 CTSB PAAF1 PHC2 OPTC ZBTB16 DLG1 CIMAP1D C1orf159 NDST1 APP NBN PDE2A FAIM TBXA2R SMS ADH1C BMP1 STX1A PLK2 HOXC6 HSP90AB1 DORIP1 MSANTD3 SFT2D2 SIT1 RPH3A RPP25L GRAMD1A MUC3B MYRF YWHAQ ELMOD3 AGAP3 PHETA1 METTL2A CDH3 CCDC178 IL4I1 PCLAF TTK HMGCR IRF4 B3GAT1 SYCE1 PCSK7 CYFIP2 SPON2 TMEM79 COL16A1 C1QBP TAS1R2 MAD1L1 BUB3 ZMYND10 MT1M OR5M10 OR1N1 VSIG2 MRPL47 LRCH4 SUGT1 CHERP TGIF2 OSBPL7 LRRC38 TRIM32 PSMB1 FAM78A LATS2 BCR PAN2 SLC67A1 PLPP3 EEIG1 TRIM74 ETNPPL ERCC1 TSPAN17 SLC25A47 D2HGDH CLU CDH24 DPM2 CIBAR2 MAPT ZDHHC14 CSNK2A3 PGK1 LTBP4 ZC3H3 FASTK TMEM100 DOC2A NREP SEZ6L2 GPRC5A GFRA4 FBXO24 COL5A3 MAP3K3 P2RX4 CTSF RNF40 OSBPL2 ADAMTS13 RFLNA IFITM1 BTNL9 SARNP HMBS UBE2J2 KIRREL3 TNFAIP3 NME1 ITGA7 FHL1 ATP8B3 ORM2 SPP1 DKC1 FCGBP IL17RE CDHR2 MAP1A HOXA13 MGAT5 DNAJB2 RELCH POLR2C OR52L1 CD164L2 VRK3 NUP37 LPGAT1 PVALB RELL1 GKN2 ABLIM2 RAB26 SHANK2 WDR7 OR7C2 PMEPA1 CRAT SCG5 KLK3 RCC2 POU3F1 SLC26A11 ZNF574 NHP2 DERL3 FA2H AQP4 MTERF3 FAM13A ADTRP THBS2 SERPINH1 PTPRG RNASE11 SLC6A9 HSPB6 EFTUD2 UBE2I CDH17 STIP1 C1orf50 OGG1 DPP3 CYP46A1 SIRPD GNG3 ACSM2A EMID1 SLC75A1 C19orf53 IL17RC JMJD6 FLVCR2 PER2 KIAA0753 PAFAH2 CYB5A ADARB2 SSTR1 HOXA11 PRTN3 KLK11 ADCY9 PIGO CD207 VPS26B SSX5 ELL NGEF SSTR3 MORC4 ICMT OR4D1 RIPK2 SLC60A1 SOD2 POLRMT ATAT1 CDC25B SLC26A8 MTCH1 DRD5 SRPX ATP10B CDH23 C8orf76 GNLY TSN CSF1R CBFB FBF1 PDXP ZDHHC12 HS6ST1 XKR8 KNDC1 CERK FASTKD4 NOX4 CHAT CENPN SNRPE CDA ALDH1A1 HOMER3 ALDH3B2 ACAT1 CDIPT MRPL17 SNCB CTSL CAMK2B MEST TFAP4 CPNE7 CADM3 CD200 CTSD LAPTM4B SSH3 MATR3 SYTL2 HCN1 CFAP57 U2AF1L4 WDR12 CYTH2 CTSC SLC45A3 PCYT2 IER5 CCL4 RAB27A ARHGAP10 NUP107 TMEM161B DOCK2 SLC22A16 PIM2 ARPP21 TPBG CYB5R2 MYOF IRX3 TSPO2 BID ZNF587 SMOX GSTT1 NIP7 NUMBL MUCL3 ACSS2 OR1L4 APOBEC3D GNPDA1 ENKD1 CXCL9 NUMA1 UTP6 TPH2 RAI14 HSPD1 VAV2 ABRACL CLDN1 ADIPOR2 EPHB2 DNAJA1 APLP1 TLCD1 AKR7L OPRL1 SLC25A30 CLK3 CCKBR PCED1B STX12 ECHDC2 TRIT1 SH3BP1 CKB ZC3H18 HNF4A PKMYT1 MOGAT3 GBGT1 ITFG2 TM7SF2 CHI3L1 HPN KCNC4 SCGB1C1 CHIA STMN3 INF2 PDIA2 CELA1 ARPC1A IGLL1 C11orf42 MROH7 IGL PFDN1 ALG3 USHBP1 HTR4 AKR7A3 COL13A1 WNT5B OR1M1 SGSM1 TMX2 UBE2D1 MAF1 PLCXD3 IPO13 HAVCR2 HOXC5 ZNF142 MSH5 MAPK13 SLC43A1 COX6A2 TSPAN33 CELF5 TBC1D25 INSR TFRC FAM3B ELL2 ZNF646 MXRA8 MYRIP MMP12 CHST5 SOD3 SHARPIN GAMT HEMK1 GPAT3 ABCC5 ADAMTSL4 UCK2 TRAF3IP2 AGBL4 LCE2A TUBG2 FAM131C CDC123 AKR1C1 GLUL HCCS MOB4 UBE2C FOLR3 RBM34 PKIB PNOC PILRA PRAC1 DNAJA4 NMI FTO PPP1R3F CD6 HRH1 DXO TAPBP GTF3C2 PI4KA SMN1 PRRT1 DOK1 TCF3 LCE2D NAA16 UTP14A ACTL6B CAMKK1 EPB41L1 PRCC TCIRG1 ZNF208 UBE2T SOCS5 AIRE QRSL1 NINJ1 P3H2 SRP9 LRRC71 CES2 MSS51 DPYSL2 RAET1L HM13 NR4A3 PLCB2 APOE LIPG DLGAP4 CCT3 ARPC1B CA9 KRTAP10-12 RFC5 PANK1 DHDH SEMA3B LY9 ANG TRIM46 TM4SF5 HMGB2 ZMIZ1 ANO9 PPAT SCAMP5 NPW ADA2 DHX34 ANAPC2 HIPK2 PRLH PTPN12 INAVA IL11RA LRRC46 MLXIP TCOF1 SPDYC RTKN2 CPNE5 PROX2 IGSF1 REEP6 MAPRE1 IFITM2 AGAP2 COL9A2 IL21R SNRPD3 SOSTDC1 LIMS2 EPB41L4B CMTM4 TTLL4 BGLAP GPER1 EVI5 PREX2 SLC38A5 CFD CRTC2 BDNF POU2AF2 LTF GIPC1 SCARF2 ARHGEF2 KCNMB1 CTF1 KRT3 EIF2AK3 PSPN FAHD2B FAM110A SLC30A3 CDK20 MFNG KCNQ1 SH3GL2 BRD4 CDKN1C CAMK2N1 PLPP5 PRX APOBEC2 MMP3 DDX11 CEACAM6 TAF6 NFKBIL1 TAS1R1 CACNA1F CAPN9 OR1L6 PTPRC ENO1 KIAA2013 DNM1 BAZ2A LY6E SCAMP2 HSPA4 FOXE3 GJA4 COL1A2 SMC4 MAP4K4 HAMP GGTLC1 AVL9 KIF6 ECI1 EIF2B4 PALM2AKAP2 OR6Q1 BCCIP TNFAIP2 KHNYN IGFBP7 TUBGCP6 ZBED2 MAFK STAT1 TNFRSF12A ZBTB44 GALNS IGFBP2 PHYHD1 ENTREP1 COL5A2 CLPS EFNA4 GRK4 SLC1A3 HMCN2 CGREF1 NUSAP1 LHB FGD4 TUBB2B VWCE LRCH1 SIRT2 SMR3A RAB31 PGA5 MCEE CCNB1 MTERF2 CASP2 PSMA2 DUSP4 MARK4 SCARA5 OR2L2 RGS11 MT1A S1PR2 GPS2 SORBS1 GSTM1 FAM20A CD27 SPDEF SPTB BPNT2 BCAS1 UBAP2L CCDC27 TLN1 ATP1B3 OBP2B ACOT7 DTX3L UBE4B EIF4A3 SLC28A1 CBX1 NPR2 ADAMTS7 FANCA FOXF2 MEP1B MORN4 OR9G4 PRDM16 TNFRSF25 DEXI LRRFIP1 ANXA10 ASPN CIRBP CXCL5 ADAM15 PABPC1 ATP8A1 SLC2A1 FGA JCHAIN FKBP1B AKR1C2 PRMT1 TMC8 SLC43A3 ZNF595 PSMD14 TMEM116 C6orf15 PTCD1 PAX6 ARHGEF25 SCNM1 MAST3 OR1D5 UBL3 MPLKIP PCBP4 ATOSB GREM2 ARRDC1 IL1R2 KRTAP4-4 ATP4A CHAF1A C1orf116 KCNJ16 E2F3 PI4K2A ASB16 AAK1 ADAM19 ARAP1 ACY3 GRK6 ARHGEF4 PON2 B4GALNT1 HPRT1 SLC26A6 SUPT6H SFTPA1 CSTF2 CYP11A1 ALDH3B1 IGF1R ARHGAP35 SEC31B GABRE PHF19 SKIC8 PLEKHG5 C5 FXYD1 SOX21 MXD4 PSMA1 ADAM8 DIO2 PGA3 TBATA HK3 COL12A1 RASA4 PXMP2 ABCA8 GTF2F1 TSEN34 CHN1 MAMDC2 TBC1D10B TMT1A DISP1 GATA2 CEMIP GPSM2 POLR3K HNRNPR PLPPR2 TUBA1B CSNK1G3 DHX9 CXCL3 DOCK6 CPA2 KRT9 DKKL1 COMMD5 EMP3 PSMD7 NME4 ITPRIPL1 HTR3A TMED6 GAL3ST4 ESM1 NUP62 LIMK2 SPEM2 TXNRD2 GPR155 SULT1C2 ACSM3 NEK2 FRAS1 MAP4K1 DCLK2 SLC9A1 ANTXR1 SPC25 ABL2 MAP2K3 CXCR2 B3GAT3 TTYH3 HBA2 ZFYVE27 FBXO9 ZBTB32 EPS15L1 NUTM2F VPREB3 CD36 GNG7 PCNX2 PRAF2 IFI30 CPLX2 OR51A7 PRSS22 NFIX MUC5AC ADH1A MAP3K6 COX11 KCNC3 LRIG1 POU2AF1 IRF2 PHGDH GH1 H2AZ1 FBXO32
Column: 1475-2867-10-45-S4.XLS-ClassComparison_3_CLASS_1-Unnamed_7
Caption: normal and 61 with a p value of <1e-07 in apparently normal (Additional File **4**)  Additional file 4Results of the Class Comparison analysis of the microarray data. The file provides the results of the Class Comparison analysis done on the microarray data  Click here for file

Genes (57): COL1A1 CTSB SULF1 IGFBP7 SPON2 PRSS22 CCL15 IFITM2 TREM2 SERPINB5 LUM CDH3 DTX3L MUC3B LDHA CXCL9 COL1A2 S100A10 CCL4 HSPE1 PMEPA1 IFITM3 MMP3 CKS2 CXCL8 SPARC PON2 THBS2 CCL3 SPP1 IGFBP3 CXCL1 CXCL10 CTSL SOD2 GPRC5A TIMP1 IFI30 CXCL5 IFITM1 CXCL3 TNFAIP2 PDGFRB COL12A1 PLSCR1 ANXA2 COL4A1 ASPN SERPINH1 CEACAM6 ATP1B3 EPCAM CTHRC1 RARRES1 TOP2A CLDN1 STAT1
Column: 1475-2867-10-45-S4.XLS-CANCER-Gene_symbol

Genes (49): ARAP1 LRP1 ECEL1 C1orf159 ATP1A3 AKR1C1 BID ANXA10 CES2 MFNG CIBAR2 SLC34A1 SCG5 ADAMTS7 OBP2B HMCN2 DPM2 IGL CNN2 OPTC SOSTDC1 KDM5C RNASE1 CFD OBP2A SLC25A23 LIPF TFF2 ADH1C AKR1C2 IGLL1 FCGBP ADH1B SST PCBP3 REG1A HSPB6 ADH1A NDUFA9 LTF GHRL ALDH1A1 TFF1 VSIG1 ALAS2 CA2 JCHAIN TRAPPC6A AKR1B10
Column: 1475-2867-10-45-S4.XLS-PN-Gene_symbol

Genes (49): FKBP2 TMEM79 NFKBIL1 JMJD6 EPHB2 OR1L4 MAPT CYTH2 DDX11 SOX14 ZFYVE27 EDIL3 LRP1 ATP4B SEMA3F PGC GRK6 APOE ITFG2 CTIF PQBP1 CTSD GPR37L1 KCNE2 PGA5 DNAJA4 ARHGAP33 CSH1 NOSTRIN RELCH SIX3 SLC25A30 DNAJB2 DDX25 TCEAL3 ATP4A ATG16L2 TPGS1 SYNGR1 COQ6 CAPN10 PGA3 GNG3 SH3BP1 LHB TRPT1 C11orf42 KCNC4 LIMS2
Column: 1475-2867-10-45-S4.XLS-AN-Gene_symbol

Genes (12): ASPN AKR1B10 SPON2 NCAPH2 SST MMP3 MFNG FCGBP PRSS22 ATP4B SOSTDC1 SIX3
Column: 1475-2867-10-45.nxml--GENE_SYMBOL
Caption: which were identified to be differentially expressed in gastric cancers are given in Table **1**  Genes reported to be differentially expressed for the first time in gastric cancer [References and details in Additional File 4]CCL15/MIP5/MIP-1d/LKN1ASPNMMP3SPON2PRSS22CCL3/MIP 1ATMEPAI/PMEPAISIX3MFNGSGNE1/SCG5SOSTDC1SSTIGHA1AKR1B10FCGBPATP4BNCAPH2

Paper: PMC3004887
